Gene lists read by software from the paper's tables and supplementary files (Rummagene). Names were converted to human gene symbols, whatever the organism studied; row order is not kept.

Genes (11): LPP, NTRK3, VAMP2, CCND2, EOMES, TMEM65, HNRNPF, ATP9B, TRIM15, NKAIN2, ADGRL3
Column: 1471-2164-14-908-S13.xls-IMB-Genes
Caption: S8, Additional file 11: Table S9, Additional file 12: Table S10 and Additional file **13**  Additional file 13: Table S11Significant markers of the breed Illyrian Mountain Buša. Listed are all significant markers with their SNP-Number (SNP-No), representing the range of the respective SNPs within all 47,651 SNPs ordered per chromosome and position, the SNP position and corresponding Bos taurus autosom (BTA). The breed-abbreviations represent the respective control breed (DFV: German Fleckvieh, OBV: Original Braunvieh, MWF: Murnau-Werdenfelser, FGV: Franken Gelbvieh, RH: Red Holstein, BBV: Braunvieh, GLW: Galloway, BBB: Blanc-Bleu Belge). In case of a significant comparison to the respective control breed the sXPEHH-value is shown in these columns, otherwise the field is left empty. nSC shows the overall number of significant breed comparisons for each marker. Furthermore, all genes within the signature, which starts at position (bp) “Start of Sig” and ends at “End of Sig” according to the UCSC Genome Browser, are listed  Click here for file

Genes (5): GHR, DGAT1, TG, ABCG2, GH1
Column: 1471-2164-14-908.nxml--Gene
Caption: dairy cattle production traits (ABCG2, Casein Cluster, DGAT1, GH1, GHR). As shown in Table **3**  Selection signatures around genes with known effect on milk and beef traitsABCG2MWFOBVBBVCasein clusterDGAT1TGGH1GHR

Genes (79): CASP3, LYST, SLC24A4, GRM8, MITF, CHI3L1, BRAP, ABCA1, EML5, AKR7A2, ALPL, COPB1, GAD1, TRHR, CCNL1, ASB3, IFI6, TG, TNNI3K, GSTO1, ADGRL3, TCF7L2, MYH9, SLC24A5, CDK6, MSRA, TGFB3, ASAP1, ATP2B1, CNR2, KITLG, ABCG2, NEGR1, STON2, KIF18A, PTX3, MEF2A, ATRN, PLIN2, NUDT6, GRB10, FABP3, ACOT11, FYN, IGFBP3, TRIM15, CAPZB, GNPDA2, RUNX1T1, ACTG2, LRP8, SAXO1, LCORL, KSR2, PDE4B, GNA14, KDR, MAP2K6, TOX, CDH13, BBS9, IGFBP1, TRIM32, MATN2, ETV1, NKAIN2, PRKCH, FNDC3A, TMEM68, GSTO2, MX1, LEPR, SEPTIN4, GHRHR, TIPARP, RELN, SOX6, GAD2, CCND2
Column: 1471-2164-14-908-S14.xls-Tabelle1-Gene
Caption: related to important traits in human, goat, pig, cattle and other species (Additional file **14**)  Additional file 14: Table S12Candidate genes of short signatures. This excel file shows candidate genes of short signatures (that means at most three annotated genes) found on a given chromosome (BTA) in the respective case breed. All listed genes have already been associated or at least suspected to be involved in interesting traits and metabolic pathways in different species. The respective trait/pathway as well as the species it was investigated in and the corresponding reference are given  Click here for file

Paper: PMC3878089
